Paper: PMC4104030
Source: Rummagene, which extracts columns of genes from supplementary tables. Genes are given as human symbols even where the study used another organism, and not in the table's order.

Column: mmc3.xlsx-Sheet1-Unnamed_1
Caption: genome-wide mRNA analysis identified many mRNA transcripts enriched in Treg-cell-derived exosomes (Figure S2 and **Table S2**)  Table S2. mRNA Transcripts in Treg-Cell-Derived ExosomesA list of selected mRNAs identified in Treg-cell-derived exosomes with fold change of mRNA expression relative to mRNA expression in parental Treg cells. Related to Figure 1
Genes (308): ADGRA1, ADGRA2, ADGRA3, ADGRF1, ADGRG1, ADGRG3, ADGRG6, AGO3, ALDH8A1, ALDOB, ALDOC, C5, C9, CNTN2, CNTNAP2, CNTNAP4, DRC4, EPHA1, EPHA10, EPHA2, EPHA4, EPHA5, EPHA7, EPHB2, EPHB3, EPHB4, FBLN1, FBLN2, FBLN5, FBN1, FBN2, GABRA1, GABRA3, GABRA6, GABRB1, GABRB2, GABRB3, GABRG3, GABRP, GAD1, GAD2, GAS1, GAS2, GAS2L1, GAS2L2, GAS2L3, GAS6, GJA1, GJA10, GJA3, GJA4, GJB3, GJC1, GJC2, GJD2, GPR12, GPR150, GPR152, GPR153, GPR162, GPR179, GPR20, GPR25, GPR26, GPR31, GPR37, GPR37L1, GPR39, GPR61, GPR75, GPR85, GPRC5A, GPRC5D, GPRC6A, GPRIN1, GPRIN2, GRIK3, GRIN1, GRIN2B, GRIN2C, GRIN2D, GRIN3A, GRIP1, GRIP2, GRM2, GRM3, GRM4, GRM5, GRM7, HOXA1, HOXA10, HOXA3, HOXA5, HOXA9, HOXB1, HOXB2, HOXB3, HOXB9, HOXC11, HOXC5, HOXC6, HOXC8, HOXD13, HOXD8, IGF1R, IGF2, IGF2BP2, IGFBP7, IL12A, IL13RA2, IL17A, IL2, IL22RA1, IL22RA2, IL24, IL31RA, IL36A, IL36B, IL36G, IL36RN, IL5, IL5RA, IL9, INHBA, INHBB, INHBC, INHBE, ITGA3, ITGA5, ITGA9, ITGB6, JPH2, JPH3, JPH4, KCNA1, KCNA2, KCNA6, KCNA7, KCNAB3, KCNB1, KCNC3, KCNC4, KCND1, KCND2, KCND3, KCNE4, KCNF1, KCNG4, KCNH1, KCNH3, KCNH8, KCNIP1, KCNIP3, KCNIP4, KCNJ1, KCNJ11, KCNJ14, KCNJ6, KCNJ9, KCNK1, KCNK10, KCNK16, KCNK5, KCNK7, KCNMA1, KCNMB1, KCNMB2, KCNN1, KCNQ1, KCNQ2, KCNQ4, KCNS3, KCNT1, KCNV1, KCTD1, KCTD11, KCTD14, KCTD7, KIF11, KIF13A, KIF15, KIF17, KIF21A, KIF24, KIF26A, KIF2C, KIF6, KIFC1, KIFC3, LAMA3, LAMA5, LAMB1, MAP1A, MAP1B, MAP6, MAP9, MUC1, MUC13, MUC20, MUC5AC, MYBPC1, MYBPC3, MYH1, MYH10, MYH11, MYH14, MYL10, MYL3, MYL4, MYMK, MYO1A, MYO1B, MYO1D, MYO1E, MYO3A, MYO7B, NEUROG1, NEUROG2, NEUROG3, NR2E1, NR2E3, NR2F2, NR4A2, NR4A3, NR5A1, NR5A2, NR6A1, P2RX1, P2RX2, P2RX3, P2RX4, P2RX6, PLA2G1B, PLA2G2C, PLA2G2D, PLA2G2E, PLA2G2F, PLA2G4E, PLA2R1, PRSS22, PRSS36, PRSS41, PRSS50, PRSS55, SDC1, SDC2, SDC3, TENM1, TENM3, TENM4, TLCD4, TMED5, TMEFF2, TMEM100, TMEM108, TMEM116, TMEM119, TMEM132A, TMEM132C, TMEM132E, TMEM144, TMEM150A, TMEM150C, TMEM171, TMEM184A, TMEM201, TMEM204, TMEM207, TMEM231, TMEM25, TMEM258, TMEM37, TMEM38A, TMEM39A, TMEM40, TMEM43, TMEM44, TMEM45A, TMEM72, TMEM8B, TMPRSS11E, TMPRSS15, TMPRSS2, TMPRSS5, TMPRSS6, TRIM10, TRIM2, TRIM29, TRIM31, TRIM40, TRIM60, TRIM71, TRIM72, TRIM9, TRPC3, TRPC4, TRPC7, TRPM1, TRPM2, TRPM3, TRPM6, TRPV4, TRPV6, TSPAN1, TSPAN2, TSPAN31, TSPAN33, TSPAN7
